Source: Rummagene, which extracts columns of genes from supplementary tables. Genes are given as human symbols even where the study used another organism, and not in the table's order.

Genes (50): BARD1, ATM, ADCY2, ANXA5, ASNS, ABL1, ATR, ACSS2, ABCC1, ADH1B, BCL2, APC, AKT3, AMER1, ATRX, ADH1C, AREG, AXL, ABCC2, ASPH, ABCC4, BCL2L1, ALOX12, ABCC11, ARID1A, ALK, B2M, ARID2, AXIN2, AXIN1, ABCB1, AURKA, ACTL6A, APLF, AKR1C3, ATP7B, ALDH2, AR, ARID1B, BAP1, AKT1, ASXL1, AURKB, ABCG1, ABCC5, AKT2, ACVR1, ARAF, ABCG2, ARMS2
Column: Table_1.xlsx-Sheet1-Unnamed_1
Caption: HaploX pan-cancer gene panel (605 cancer-relevant genes, HaploX Biotechnology, gene list is provided in **Supplementary Table S1**)  Click here for additional data file

Genes (49): CDK4, BRAF, CBFB, CDKN2B, CALR, CDC73, CDKN1A, CD79B, CD274, CDK8, BRIP1, CAMTA1, CBR3, CBR1, CCL18, BCORL1, LRMDA, CAPN2, CDA, CARD11, CCNE1, BTK, BRCA2, CDK12, CDH1, CDKN1C, CBLB, BRD2, CADM2, CDK6, CCND3, BRD4, CASP7, CDKN2A, CDKN1B, BUB1, CD79A, CCND1, CASP8, BCOR, BCL6, CBL, BCL2L11, BLM, C8orf34, CACNA1C, CCND2, BMPR1A, BRCA1
Column: Table_1.xlsx-Sheet1-Unnamed_2
Caption: HaploX pan-cancer gene panel (605 cancer-relevant genes, HaploX Biotechnology, gene list is provided in **Supplementary Table S1**)  Click here for additional data file

Genes (49): CREBBP, CTNNB1, CRLF2, CSF1R, CNTNAP5, CYP2E1, CFD, CIC, CYP2D6, DNMT3A, CYP1B1, CTCF, CYP2B6, CUL3, CXCR4, CYP2C19, DDR2, DYNC2H1, CEBPA, EDN1, CYP1A2, CYP2C8, DAXX, CMPK1, E2F7, CYP3A4, DSCAM, CSF3R, CSMD3, DHFR, CYP3A5, EED, CYP19A1, CHEK1, DDIT3, CYP1A1, DOT1L, CFH, CXXC4, CDKN2C, DICER1, DDX51, DDX3X, ECT2L, CHEK2, CYLD, CRKL, CHD4, DPYD
Column: Table_1.xlsx-Sheet1-Unnamed_3
Caption: HaploX pan-cancer gene panel (605 cancer-relevant genes, HaploX Biotechnology, gene list is provided in **Supplementary Table S1**)  Click here for additional data file

Genes (50): FGF10, EPCAM, EPHA5, ABRAXAS1, FANCG, FBXW7, ERBB2, EGFR, TENT5C, ETV4, FBN3, FANCC, FANCB, FGF1, ERCC5, EREG, ERBB4, EP300, EIF3A, EPHX1, FANCL, EPHB1, EWSR1, ERG, ERCC2, EPHA3, FANCA, EXT1, FANCI, ENOSF1, ELAC2, FGF2, EPHA2, ERBB3, ERCC3, FCGR2A, ETV1, EPHA7, FAT1, EXT2, ESR2, FCGR3A, ESR1, ETV6, ERCC4, ERCC1, EGF, ERRFI1, FGF19, EZH2
Column: Table_1.xlsx-Sheet1-Unnamed_4
Caption: HaploX pan-cancer gene panel (605 cancer-relevant genes, HaploX Biotechnology, gene list is provided in **Supplementary Table S1**)  Click here for additional data file

Genes (50): FUS, FGF6, FUBP1, GEMIN6, FGF5, FLT3, FOXP2, GRIN2A, GNAS, GATA2, GATA1, FH, FOXA1, GSK3B, FGFR3, GK5, FOXM1, FOXK2, GATA3, GPER1, GATA6, GLRX, GREM1, FGFR4, FGF8, GEN1, FLT4, FLT1, FGF4, FOXP1, GMEB1, FLCN, GNA11, FGF23, GPX5, FOXL2, FNTB, FGFR1, GAB2, FGFR2, GNAQ, FOLR3, GALNT14, FGF7, GLIPR1, GPRIN2, FGF9, GLI1, GGH, FGF3
Column: Table_1.xlsx-Sheet1-Unnamed_5
Caption: HaploX pan-cancer gene panel (605 cancer-relevant genes, HaploX Biotechnology, gene list is provided in **Supplementary Table S1**)  Click here for additional data file

Genes (45): GSTM3, IGF2, HMGCR, IKZF1, HTRA1, IL1B, HNF1B, HSD17B3, IDH2, GSTP1, HNF1A, HIF1A, IKBKE, HSPA5, KDM5A, IGFBP3, INHBA, IL16, KCNJ5, IDH1, JAK1, IGF1R, HGF, HSP90AA1, H3-3A, IFNLR1, HDAC2, HMGA2, GSR, JUN, HOXB13, IRS2, IRF4, IL13, INPP4B, JAK3, HJV, HLA-G, IFNL2, IL7R, IL23R, HRAS, JAK2, HSD3B2, GSTA1
Column: Table_1.xlsx-Sheet1-Unnamed_6
Caption: HaploX pan-cancer gene panel (605 cancer-relevant genes, HaploX Biotechnology, gene list is provided in **Supplementary Table S1**)  Click here for additional data file

Genes (49): KDR, LATS2, MEN1, KRT5, MAP2K2, MET, MKI67, LRP1B, MAPK3, MDM4, LYN, MAX, MDC1, KDM5C, MCL1, LBR, LGR5, MAPKBP1, MAP2K4, KMT2C, LIG3, LATS1, KLF4, KRAS, MAP4K4, KRT14, MAP2K1, KMT2A, LRP2, KIF1B, MITF, LARP4, LRIG3, MAP3K1, MED12, MEF2B, LMO1, MLH1, KDM6A, KEAP1, KIT, KRT15, KMT2B, KMT2D, MAPK1, KLLN, MGAT4A, MDM2, MAD1L1
Column: Table_1.xlsx-Sheet1-Unnamed_7
Caption: HaploX pan-cancer gene panel (605 cancer-relevant genes, HaploX Biotechnology, gene list is provided in **Supplementary Table S1**)  Click here for additional data file

Genes (50): NRAS, OPRM1, MUTYH, NOVA1, NUTM1, MSH3, MTUS1, NCOA3, NOTCH1, NRG1, NSD1, NCOA1, NT5C2, MYC, NF1, MST1R, MYCN, MTOR, NQO1, MTHFR, NR4A3, NF2, NAT2, MYD88, NOTCH3, NTRK2, NOTCH2, MPL, NUP93, MSH6, NOS3, NAB2, NQO2, NTRK1, NBN, MRE11, NFE2L2, MLH3, NR1I2, NFKBIA, NPM1, MYOD1, OTOS, PALB2, PAK1, MSH2, NTRK3, NKX2-1, PALLD, MYCL
Column: Table_1.xlsx-Sheet1-Unnamed_8
Caption: HaploX pan-cancer gene panel (605 cancer-relevant genes, HaploX Biotechnology, gene list is provided in **Supplementary Table S1**)  Click here for additional data file

Genes (50): PRKACA, PIK3CB, PIK3CA, PRKN, PMS2, PPIB, PTGS2, PRDM1, PAX7, PDGFRA, PARD3B, PRKACB, PIK3R1, PAX5, PDGFB, PCBP1, POR, PREX2, PIGB, PRDX4, POLE, PTGES, PDCD1LG2, PAX8, PRKCI, PRKAR1A, PDGFRB, PMS1, PSME2, PDCD1, PIK3R2, PGR, PRSS1, PLAUR, PTCH1, PTN, PPP2R2A, PIK3CG, PTEN, PBRM1, PAX3, PDPK1, PPP2R1A, PARP1, PLCG2, PLIN2, PTGER4, POLD1, PIK3CD, PIM1
Column: Table_1.xlsx-Sheet1-Unnamed_9
Caption: HaploX pan-cancer gene panel (605 cancer-relevant genes, HaploX Biotechnology, gene list is provided in **Supplementary Table S1**)  Click here for additional data file

Genes (50): RAD51C, RAD51, RRAS2, RPTOR, RAD54L, RAD21, RARA, SDHC, PTPRT, RGS5, RAD51D, RAD50, SCN10A, ROS1, RECQL, RILP, RECK, RET, RPS6KB1, RNF43, RUNX1, SDHAF2, RAD51B, RAC1, RSF1, SELE, ROBO2, RHEB, REL, RB1, RECQL4, RHOA, RRM1, SDHA, RBM10, RIF1, SDHB, RBFOX1, PZP, SDHD, RAD52, RIT1, RHBDF2, RICTOR, RAF1, SELL, SBDS, PTPRD, RNASEL, PTPN11
Column: Table_1.xlsx-Sheet1-Unnamed_10
Caption: HaploX pan-cancer gene panel (605 cancer-relevant genes, HaploX Biotechnology, gene list is provided in **Supplementary Table S1**)  Click here for additional data file

Genes (50): SLC28A2, SHMT1, SLC22A5, SS18, SYNE1, SLC29A1, SLC22A2, SRSF2, SRD5A2, SULT1A1, SYK, SRC, SOX9, SPEN, SLCO1B3, STAT3, SLC15A2, SLCO1B1, SH2B3, STAG2, SLC22A4, SOCS6, SUZ12, SOD2, STK11, SETBP1, SETD7, SMO, SLC22A1, SMARCB1, SUFU, SPINK1, TBX3, SOX2, SLC31A1, SOCS1, SLC19A1, SEMA3C, SMAD4, SLC22A16, SHOX, SPOP, SMAD3, SOX10, SF3B1, SLC28A1, SMARCA4, SLX4, SETD2, SMAD2
Column: Table_1.xlsx-Sheet1-Unnamed_11
Caption: HaploX pan-cancer gene panel (605 cancer-relevant genes, HaploX Biotechnology, gene list is provided in **Supplementary Table S1**)  Click here for additional data file

Genes (48): TRAF1, UGT1A4, UGT1A1, WNT5B, U2AF1, TMEM127, TUBB1, TET1, TET2, TNFRSF19, VEGFA, TPMT, WIF1, TNFSF8, VHL, YAP1, XPC, WRN, TOP1, TMPRSS2, YES1, TGFBR2, TNFAIP3, TSHR, UGT1A9, TFE3, TNFRSF11B, TYMS, XPA, XRCC1, TSC2, UBE2I, TSPAN31, UGT1A6, TNFRSF14, VEGFC, TERT, TGFB1, WT1, TSC1, XPO1, TNF, WAS, XBP1, XRCC4, TP53, TNFSF11, XRCC3
Column: Table_1.xlsx-Sheet1-Unnamed_12
Caption: HaploX pan-cancer gene panel (605 cancer-relevant genes, HaploX Biotechnology, gene list is provided in **Supplementary Table S1**)  Click here for additional data file

Genes (5): ZNF423, ZNF717, ZBTB16, ZNF367, ZNF750
Column: Table_1.xlsx-Sheet1-Unnamed_13
Caption: HaploX pan-cancer gene panel (605 cancer-relevant genes, HaploX Biotechnology, gene list is provided in **Supplementary Table S1**)  Click here for additional data file

Paper: PMC7509428
